Gene lists read by software from the paper's tables and supplementary files (Rummagene). Names were converted to human gene symbols, whatever the organism studied; row order is not kept.

Genes (15): ALK, ATM, BRAF, BRCA1, BRCA2, CDKN2A, EGFR, ERBB2, KIT, MET, NF1, PIK3CA, PTEN, RET, ROS1
Column: fonc-10-00536.nxml--Gene; Table_1.xlsx-Sheet1-Unnamed_1
Caption: our cohort and 22 (cBioPortal) or 25 (our cohort) subtypes unique to each cohort (**Table 6**)  Percentage of targetable mutation carrier in the two cohortsALKATMBRAFBRCA1BRCA2CDKN2AEGFRERBB2FGFR1,2,3KITMETNF1NTRK1,2,3PIK3CAPTENRETROS1

Genes (119): ABCA13, ABL1, ACTG1, AFF3, ALK, ANKRD30A, ARAF, ARHGAP29, ASXL2, ATM, AURKB, BCL11A, BCOR, BIRC2, BTLA, CACNA1D, CBR1, CD33, CDC73, CDKN2B, CHD3, CKS1B, CNTN5, CPS1, CSMD1, CTCF, CYBA, CYP3A5, DLC1, DNMT3A, DPYD, EIF2AK3, ELN, EMSY, EPHA5, EPPK1, ERRFI1, ETV6, EWSR1, FANCD2, FAP, FGF23, FGFR1, FMR1, FOXA1, FXR1, GKN2, GNAS, GPC3, H1-2, H2BC11, H3-3A, HOXA13, HSPA8, IDH1, IGSF10, IMPG1, ITK, JAK1, KDM3B, KRAS, LAMA2, LRP5, MAGOH, MDM2, MEF2C, MMP2, MSH2, MSH3, MTHFR, MUTYH, MYO3A, NCOR2, NF2, NLRC3, NSD3, NTM, NTRK1, OPCML, PABPC1, PAX7, PDE4DIP, PDK1, PIK3R3, PLK1, PMS2, POLD1, PPP1R17, PRKCB, PTGS1, PTPRK, RAD50, RANBP2, RET, RHOH, RPL22, RUNX1, SBDS, SETDB1, SI, SLIT1, SLX4, SOD2, SRC, SRD5A2, SUCLG1, TAF1L, TCF4, TGFBR1, TGFBR2, TLR4, TMPRSS2, TPR, TSC2, TSHZ2, TYR, USP6, XPC, ZIC3
Column: Table_2.xlsx-Supplementary_table_1-Supplementary_table_2_1021_gene_list
Caption: genomic regions of 1021 cancer-related genes or ~230 Kbp genomic regions of 59 genes (**Supplementary Tables 2**)  Click here for additional data file

Genes (118): ABCB1, ABL2, ACTG2, ADGRA2, AFF4, AGO3, ANKRD30B, ARHGAP35, ARID1A, ATIC, AXIN1, BCL11B, BCL2L11, BIRC3, BLM, BRCA1, BUB1, CACNA1E, CASP8, CBR3, CD5L, CDH1, CDKN2C, CHD4, CLCC1, CNTNAP1, COL26A1, CREB3L1, CSMD3, CTNNA1, CYP19A1, DCC, DMD, DRGX, EGFR, EPHB2, EPS15, ESR1, EZR, FANCG, FASLG, FGF3, FGFR2, FN1, FOXL2, FYN, GLB1L3, GRIN2A, H1-3, H2BC12, H3-5, HOXA3, HSPD1, IDH2, IKBKE, ING1, ITSN1, JAK2, KEL, KMT2C, LCP1, LRP1B, LRP6, MAML2, MDM4, MGA, MMP11, MSH6, MTRR, MYC, NAP1L1, NCSTN, NOD1, NOTCH1, NTRK2, NTRK3, OR11G2, PABPC3, PBX1, PDGFB, PHF6, PIP5K1A, PLXNA1, POLE, PPARG, PPP2R1A, PRKCI, PTGS2, PTPRO, RAD51, RASA1, RHEB, RHOT1, RPTOR, SCUBE2, SDHA, SF1, SIN3A, SLIT2, SMAD2, SOS1, SRGAP1, STAG2, SUCLG2, TAL1, TCL1A, TGFBR3, TLX3, TMEM127, TPM3, TRAF5, TSHZ3, TYRP1, USP8, VEGFA, WIPF1, XRCC1, ZNF217
Column: Table_2.xlsx-Supplementary_table_1-Unnamed_1
Caption: genomic regions of 1021 cancer-related genes or ~230 Kbp genomic regions of 59 genes (**Supplementary Tables 2**)  Click here for additional data file

Genes (116): ABCC1, ACVR1B, ACVR2A, AHNAK, ANKRD36B, ARID1B, ARID4B, ATP12A, AXIN2, BCL2A1, BMPR1A, BMPR2, BRAF, BRCA2, CADM2, CBFB, CDA, CDK12, CEBPA, CHD6, CLDN18, CNTNAP5, CSNK1A1, CTNNB1, CYP1B1, DDX3X, DNAH6, DTX1, EIF3A, ELAC2, EPC1, EPHB6, ERBIN, EXT1, F8, FANCM, FAT3, FGF4, FGFR1, FGFR3, FNDC4, FOXP1, FZD1, GLI1, GPX1, H1-4, H2BC17, HCLS1, HDAC1, HOXA9, HSPH1, IFNG, IKZF1, INHBA, JAK3, JARID2, KIF5B, KNSTRN, LEF1, LRRC7, LRTM3, MAML3, MAP2K1, MED12, MIB1, MN1, MPL, MUC5B, MYCL, NAV3, NDRG1, NOS3, NOTCH2, NUMA1, OR2T4, PAG1, PALB2, PC, PDILT, PIK3CA, PKD1L2, PLXNB2, POT1, PPP6C, PRKDC, PTK2, PTPRT, RAD51B, RAF1, RASGRP1, RHOA, RIT1, RSPO2, SDHAF2, SEC31A, SF3A1, SLC16A1, SMAD3, SMAD4, SOX10, SRGAP3, STAT3, SULT1A1, TBL1XR1, TCP11, TGM2, TMEM132D, TMPRSS2, TRERF1, TTF1, U2AF1, VDAC2, VHL, WNK1, YBX1, ZNF384
Column: Table_2.xlsx-Supplementary_table_1-Unnamed_2
Caption: genomic regions of 1021 cancer-related genes or ~230 Kbp genomic regions of 59 genes (**Supplementary Tables 2**)  Click here for additional data file

Genes (119): ABCC11, ACVRL1, AKAP9, AKT1, APEX1, ARID2, ARNT, ATP11B, AXL, BCL2L11, BNC2, BRAF, BRCA1, CAMTA1, CBL, CCNA1, CDH11, CDK4, CHD8, CHEK1, CILK1, CLP1, COL1A1, CRLF2, CSNK1G3, CUL3, CYP1A1, DDX5, DNAJC11, DUSP22, EIF4G3, EME2, EPHA1, ERBB2, ERCC2, EXT2, FAM131B, FAS, FAT4, FGF6, FGFR2, FGFR4, FOXA2, FUBP1, G3BP1, GLI2, GRB7, H2AC6, H3C2, HCN1, HDAC4, HOXC13, IFNGR1, IKZF2, INPP4A, KALRN, KDM5A, KLB, LGALS8, LRRK2, MAP2K2, MAP3K13, MEN1, MIOS, MLH1, MNDA, MRE11, MYB, MYCN, NBPF1, NCOA4, NEB, NOTCH3, NQO1, NUP107, NUTM1, OR4A15, PAK1, PAX5, PCDH18, PER1, PIK3CB, PKHD1, PMS1, POLQ, PPM1D, PRAM1, PRRX1, PTPN13, PTPRU, RAD51C, RBL1, RET, RICTOR, RNF213, RSPO3, SDHB, SEMA3A, SF3A3, SLC1A2, SMARCA4, SMC1A, SOX17, SRSF2, STK11, SUZ12, TBX15, TEC, THBS1, TNFAIP3, TNN, TRIM24, TTL, UBE2D2, VEZF1, WNT5A, WT1, YY1AP1, ZNF521
Column: Table_2.xlsx-Supplementary_table_1-Unnamed_3
Caption: genomic regions of 1021 cancer-related genes or ~230 Kbp genomic regions of 59 genes (**Supplementary Tables 2**)  Click here for additional data file

Genes (119): ABCC2, ADAM29, AKT2, ALB, APOBEC3B, ASCL4, ASXL1, ATP1A1, B2M, BCL3, BPTF, BRCA1, BRD4, C1QA, CAPN7, CCNB3, CCND1, CDH18, CDK6, CHD9, CHEK2, CLSPN, COL2A1, CRNKL1, CSNK2A1, CYLD, CYP2A13, DEK, DNM2, DYSF, ELF1, EP300, EPHA4, ERBB3, ESR2, EZH2, FAM135B, FAT1, FCGR1A, FGFR3, FH, FKBP5, FOXO3, G3BP2, GAB2, GLI3, GRM3, H2AC11, H4C9, HDAC9, HGF, HOXD11, IFITM1, IGF1R, IKZF3, INPP5D, KAT6A, KDM5C, KLF4, LIFR, LYN, MAP2K4, MAPK3, MET, MKI67, MLH3, MNX1, MS4A1, MYBL2, MYD88, NCAM2, NFATC4, NOTCH2, NOTCH4, NR1I2, NUP210, OR4C6, PAK3, PBRM1, PCLO, PGR, PIK3CG, PLAC8, PMS2, POLR2B, PRDM1, PRKAR1A, PRX, PTPN2, RAB35, RAD51D, RECQL4, RINT1, ROBO1, ROS1, RUNX1T1, SDHC, SEMA3E, SF3B1, SLC22A16, SMARCB1, SMC1B, SPEN, SRSF7, SUFU, SVEP1, TBX22, TENM3, THBS2, TNPO1, TOP1, TRIM58, TUBA3C, UBR5, VIM, WSCD2, XPO1, ZBTB16, ZNF638
Column: Table_2.xlsx-Supplementary_table_1-Unnamed_4
Caption: genomic regions of 1021 cancer-related genes or ~230 Kbp genomic regions of 59 genes (**Supplementary Tables 2**)  Click here for additional data file

Genes (116): ABCG2, ADAMTS5, ADGRL2, AKT3, AMER1, AMOT, ARAP3, ASH1L, ATM, ATP2B3, BAP1, BCL9, BRCA2, BRD2, C1S, CARD11, CCND2, CCT3, CD74, CDH23, CDK8, CHFR, CIC, CLTC, COL5A1, CRTC1, CTLA4, CYP2C19, DAXX, DHX35, DNMT1, EBF1, ELF3, ELOC, EPAS1, EPHA7, ERBB4, ETS1, FAT2, FCGR2B, FLCN, FLG, FOXQ1, GABRA6, GALNT12, GMPS, GSK3B, H2AC16, HECW1, HLF, HNF1A, HOXD13, IFITM3, IL1RAPL1, IL7R, INPPL1, KAT6B, KDM6A, KIF5B, KLHL6, LZTS1, MAP3K1, MCC, MITF, MPO, MRTFA, MSH2, MYH10, NBN, NCF2, NFE2L2, NPM1, NR2F2, NTRK1, NUP98, OR5L2, PCK1, PCSK6, PHF1, PIK3R1, PLAG1, POM121, PRDM16, PRKN, PSG2, PTCH1, PTPRB, RAC1, RAF1, REL, RNASEL, ROBO2, RSPO2, RUNX2, SDHD, SEMA6A, SFPQ, SLC67A1, SMARCE1, SMURF2, SPOP, SSX1, SYK, SYNCRIP, TERT, THRAP3, TOP2A, TOP2B, TRIO, TUBB3, UGT1A1, WASF3, WWOX, XRCC2, ZC3H11A, ZNF750
Column: Table_2.xlsx-Supplementary_table_1-Unnamed_5
Caption: genomic regions of 1021 cancer-related genes or ~230 Kbp genomic regions of 59 genes (**Supplementary Tables 2**)  Click here for additional data file

Genes (116): ABRAXAS1, ACACA, ADCY1, ALK, ANGPT1, ARFGEF1, ASMTL, ATR, BARD1, BAZ2B, BCLAF1, BRD3, BRD4, C3orf70, CASP1, CCND3, CCT5, CDK13, CDKN1A, CHI3L1, CNOT3, COL5A2, CREBBP, CRYBG3, CTNNA2, CYP2C8, DDR1, DHX9, DOCK2, ECT2L, EGFR, ELF4, EPCAM, EPHB1, ERCC1, ETV1, FBXW7, FCRL4, FLI1, FLT1, FRG1, GATA2, GATA3, GNA12, GSTM5, H2AC17, HERC2, HMCN1, HOXB13, HSD3B1, IGF2, IL21R, INPP4B, IRF4, KCNJ5, KDR, KIT, KLK1, LPP, MACF1, MAPK1, MCM3, MLH1, MSH3, MSH4, MYH11, NCF4, NCOR1, NFE2L3, NR4A2, NRAS, NTRK2, NUTM2A, OBSCN, OR6F1, PARP1, PCSK7, PDCD1LG2, PIK3C2A, PIK3R2, PLCB1, POM121L12, PREX2, PSIP1, PTCH2, PTPRD, RAC2, RARA, RELN, RNF43, ROBO3, RXRA, SERP2, SERPINB3, SGCZ, SLC22A2, SLC34A2, SMO, SNCAIP, SPRR3, STAG1, SYNE1, TBX3, TCERG1, TFDP1, TJP1, TP53, TP53BP1, TRPC5, TUSC3, UMPS, WDR90, WWP1, XRCC3, ZFP36L1, ZNF804B
Column: Table_2.xlsx-Supplementary_table_1-Unnamed_6
Caption: genomic regions of 1021 cancer-related genes or ~230 Kbp genomic regions of 59 genes (**Supplementary Tables 2**)  Click here for additional data file

Genes (116): ACIN1, AFF1, ANK3, APC, ARFGEF2, ASPM, ATRX, BBS9, BCL2, BCORL1, BRIP1, BRSK1, CASQ2, CCNE1, CCT6B, CDKN1B, CHD1, CHN1, CNOT4, COL5A3, CRKL, CSF1, CTNND1, CYP2D6, DDR2, DIAPH1, DOCK7, EEF1A1, ELL, EML4, EPHA2, EPHB4, ERCC3, ETV5, FANCA, FCGR2A, FGF10, FLNC, FLT3, FRMPD4, GFRAL, GNA11, GNA13, GSTP1, HEY1, HNRNPDL, HRAS, HSD3B2, IGF2R, IL6, IRF2, IRF6, KCNQ2, KEAP1, KRTAP5-5, LRP2, LSMEM1, MAD1L1, MAML2, MAX, MDH2, MLH3, MLLT3, MSH6, MSN, MYH14, NCK1, NDUFA13, NIN, NRP2, NSD1, NTRK3, OGDH, P2RY8, PASK, PDCD1, PDGFRA, PIK3C2B, PLCG1, PMS1, POTEG, PRF1, PSMB1, PTEN, PTPRF, RAD21, RB1, RFC1, ROCK1, ROS1, RYR1, SERPINA7, SERPINB4, SH3PXD2A, SLC22A3, SNTG1, SOX2, SPSB4, STAT1, TAF1, TCF12, TCF7L2, TENT5C, TERT, TFDP2, TLE1, TP63, TP73, TRRAP, TXNIP, UPF3B, WDTC1, WWP2, ZFHX3, ZFP36L2, ZNF814
Column: Table_2.xlsx-Supplementary_table_1-Unnamed_7
Caption: genomic regions of 1021 cancer-related genes or ~230 Kbp genomic regions of 59 genes (**Supplementary Tables 2**)  Click here for additional data file

Genes (114): ACTB, AFF2, ANKRD27, AR, ARHGAP26, ASTN1, AURKA, BCAS1, BCL2L1, BCR, BRINP3, BRWD1, BTK, C8orf34, CBLB, CD22, CD274, CDKN2A, CHD1L, CIITA, CNTN1, COPS2, CSF1R, CSF3R, CUX1, CYP3A4, DICER1, DIS3L2, DOT1L, EGR3, ELMO1, EPHA3, EPOR, ERG, ETV6, FANCC, FCGR3A, FGF14, FLT4, FMN2, FUS, GIGYF1, GNAQ, GNG2, GUSB, H2BC5, HIP1, HOXA11, HSP90AA1, HSP90AB1, IGLL5, IL6ST, IRS2, ITGB3, KDM2B, KIT, KMT2A, L3MBTL1, LRP4, MAGI2, MCL1, MECOM, MET, MLLT6, MSR1, MTOR, MYH9, NCOA2, NF1, NKX3-1, NRXN1, NSD2, NTHL1, OMD, P4HB, PAX3, PDCD11, PDGFRA, PDGFRB, PIK3C2G, PLCG2, PMS2, POU2AF1, PRKAA1, PSMB5, PTPN11, PTPRJ, RAD54B, RBM10, RGS3, RPGR, RPS6KB1, RYR2, SETBP1, SETD2, SHH, SLCO1B3, SNX29, SOX9, SPTA1, STAT5A, TAF15, TCF3, TET2, TFE3, TLL2, TPM3, TSC1, TSHR, TYMS, USH2A, XBP1, ZFPM2, ZMAT3
Column: Table_2.xlsx-Supplementary_table_1-Unnamed_8
Caption: genomic regions of 1021 cancer-related genes or ~230 Kbp genomic regions of 59 genes (**Supplementary Tables 2**)  Click here for additional data file

Genes (708): ABCA13, ABCB1, ABCC1, ABCC11, ABL1, ABL2, ABRAXAS1, ACIN1, ACTB, ACTG2, ACVR1B, ACVR2A, ACVRL1, ADAMTS5, ADGRA2, AFF3, AGO3, AHNAK, AKAP9, AKT1, AKT2, AKT3, ALK, AMER1, ANKRD27, ANKRD30B, APC, AR, ARAF, ARAP3, ARFGEF1, ARHGAP29, ARID1A, ARID1B, ARID2, ARNT, ASCL4, ASPM, ASTN1, ASXL1, ASXL2, ATM, ATP12A, ATP1A1, ATP2B3, ATR, ATRX, AURKA, AURKB, AXIN1, AXIN2, AXL, B2M, BAP1, BARD1, BCL11A, BCL2, BCL2L1, BCL2L11, BCL3, BCL9, BCOR, BCORL1, BCR, BIRC3, BLM, BMPR1A, BMPR2, BNC2, BRAF, BRCA1, BRCA2, BRD2, BRD3, BRD4, BRINP3, BRIP1, BRSK1, BRWD1, BTK, BUB1, C1QA, C1S, CACNA1E, CADM2, CAMTA1, CAPN7, CARD11, CASP1, CASP8, CASQ2, CBFB, CBL, CBR1, CBR3, CCNA1, CCNB3, CCND1, CCND2, CCND3, CCNE1, CCT3, CD22, CD274, CD33, CDA, CDC73, CDH1, CDH11, CDH18, CDH23, CDK12, CDK13, CDK4, CDK6, CDK8, CDKN1A, CDKN1B, CDKN2A, CDKN2B, CDKN2C, CEBPA, CHD1, CHD3, CHD4, CHD6, CHD9, CHEK1, CHEK2, CIC, CIITA, CNOT4, CNTN1, CNTN5, CNTNAP1, CNTNAP5, COL1A1, COL2A1, COL5A1, COL5A2, COPS2, CPS1, CREB3L1, CREBBP, CRKL, CRLF2, CRNKL1, CRYBG3, CSF1R, CSF3R, CSMD1, CSMD3, CTCF, CTNNA1, CTNNA2, CTNNB1, CUL3, CUX1, CYLD, CYP19A1, CYP2A13, CYP2C8, CYP2D6, CYP3A4, DAXX, DCC, DDR1, DDR2, DHX35, DICER1, DLC1, DNAH6, DNMT3A, DOCK2, DOT1L, DPYD, DUSP22, DYSF, EBF1, EGFR, EGR3, EIF4G3, ELAC2, ELF3, ELOC, EME2, EML4, EMSY, EP300, EPAS1, EPC1, EPCAM, EPHA2, EPHA3, EPHA4, EPHA5, EPHA7, EPHB1, EPHB2, EPHB6, EPOR, EPPK1, ERBB2, ERBB3, ERBB4, ERCC1, ERCC2, ERCC3, ERG, ERRFI1, ESR1, ETV1, ETV5, ETV6, EWSR1, EXT1, EXT2, EZH2, EZR, FAM131B, FAM135B, FANCA, FANCC, FANCD2, FANCG, FANCM, FAS, FAT1, FAT2, FAT3, FBXW7, FCGR2A, FCGR2B, FCGR3A, FCRL4, FGF10, FGF23, FGF3, FGF4, FGF6, FGFR1, FGFR2, FGFR3, FGFR4, FH, FLCN, FLG, FLI1, FLNC, FLT1, FLT3, FLT4, FMN2, FMR1, FN1, FNDC4, FOXA1, FOXL2, FOXO3, FOXP1, FRMPD4, FUBP1, FUS, FZD1, G3BP2, GAB2, GABRA6, GALNT12, GATA2, GATA3, GFRAL, GIGYF1, GLB1L3, GLI1, GNA11, GNA12, GNA13, GNAQ, GNAS, GNG2, GPC3, GRIN2A, GRM3, GSTP1, H1-2, H1-3, H2AC11, H2AC16, H2AC17, H2AC6, H2BC11, H2BC12, H2BC5, H3-3A, H3-5, H3C2, HCLS1, HCN1, HDAC1, HDAC4, HDAC9, HECW1, HERC2, HGF, HLF, HMCN1, HNF1A, HNRNPDL, HOXA11, HOXA13, HOXA9, HOXB13, HOXD11, HOXD13, HRAS, HSD3B1, HSP90AA1, HSP90AB1, HSPA8, HSPD1, IDH1, IDH2, IFITM3, IFNG, IFNGR1, IGF1R, IGLL5, IGSF10, IKBKE, IKZF1, IKZF3, IL1RAPL1, IL21R, IL6, IL6ST, IL7R, IMPG1, INHBA, INPP4A, INPP4B, INPPL1, IRF2, IRF6, IRS2, ITGB3, ITK, ITSN1, JAK1, JAK2, JAK3, KAT6A, KAT6B, KCNJ5, KCNQ2, KDM2B, KDM5A, KDM5C, KDM6A, KDR, KEAP1, KEL, KIF5B, KIT, KLF4, KLHL6, KLK1, KMT2A, KMT2C, KNSTRN, KRAS, KRTAP5-5, L3MBTL1, LCP1, LEF1, LIFR, LRP1B, LRP2, LRP4, LRRC7, LRRK2, LRTM3, LZTS1, MAGI2, MAP2K1, MAP2K2, MAP2K4, MAP3K1, MAPK1, MAPK3, MAX, MCL1, MDM2, MDM4, MED12, MEN1, MET, MGA, MIB1, MITF, MLH1, MLH3, MLLT3, MMP11, MN1, MNDA, MNX1, MPL, MRE11, MRTFA, MS4A1, MSH2, MSH3, MSH6, MSR1, MTHFR, MTOR, MTRR, MUC5B, MUTYH, MYC, MYCL, MYCN, MYD88, MYO3A, NAV3, NBN, NBPF1, NCOR1, NCSTN, NEB, NF1, NF2, NFE2L2, NFE2L3, NLRC3, NOS3, NOTCH1, NOTCH2, NOTCH3, NOTCH4, NPM1, NQO1, NR4A2, NRAS, NRXN1, NSD1, NTHL1, NTM, NTRK1, NTRK2, NTRK3, NUMA1, NUTM1, NUTM2A, OMD, OR2T4, OR4A15, OR4C6, OR5L2, OR6F1, P2RY8, P4HB, PABPC1, PAG1, PAK1, PAK3, PALB2, PARP1, PAX3, PAX5, PAX7, PBRM1, PC, PCDH18, PCK1, PCLO, PDCD1, PDCD1LG2, PDE4DIP, PDGFB, PDGFRA, PDGFRB, PDILT, PDK1, PER1, PGR, PHF6, PIK3C2A, PIK3C2B, PIK3C2G, PIK3CA, PIK3CB, PIK3CG, PIK3R1, PIK3R2, PKHD1, PLAG1, PLCB1, PLCG2, PLXNA1, PMS1, PMS2, POLD1, POLE, POM121L12, POT1, POTEG, POU2AF1, PPARG, PPM1D, PPP1R17, PPP2R1A, PPP6C, PRDM1, PREX2, PRF1, PRKAA1, PRKAR1A, PRKDC, PRKN, PRRX1, PSG2, PSMB1, PSMB5, PTCH1, PTCH2, PTEN, PTGS1, PTGS2, PTPN11, PTPN13, PTPN2, PTPRD, PTPRK, PTPRO, PTPRT, PTPRU, RAB35, RAC1, RAC2, RAD21, RAD50, RAD51, RAD51B, RAD51C, RAD51D, RAF1, RARA, RASA1, RB1, RBL1, RBM10, RECQL4, REL, RELN, RET, RFC1, RHEB, RHOA, RICTOR, RINT1, RIT1, RNASEL, RNF213, RNF43, ROBO1, ROBO2, ROBO3, ROCK1, ROS1, RPL22, RPS6KB1, RPTOR, RSPO2, RUNX1, RUNX1T1, SBDS, SCUBE2, SDHA, SDHAF2, SDHB, SDHC, SDHD, SEMA3A, SERPINA7, SERPINB3, SERPINB4, SETBP1, SETD2, SETDB1, SF3B1, SFPQ, SGCZ, SI, SLC22A16, SLC22A2, SLC34A2, SLC67A1, SLCO1B3, SLIT1, SLIT2, SLX4, SMAD2, SMAD3, SMAD4, SMARCA4, SMARCB1, SMARCE1, SMO, SMURF2, SNTG1, SOX10, SOX17, SOX2, SOX9, SPEN, SPSB4, SPTA1, SRC, SRD5A2, SRSF2, STAG1, STAG2, STAT1, STAT3, STK11, SUCLG1, SUCLG2, SUFU, SVEP1, SYK, SYNE1, TAF1, TAF15, TAF1L, TAL1, TBL1XR1, TBX22, TBX3, TCF3, TCF7L2, TCL1A, TCP11, TENT5C, TERT, TET2, TFE3, TGFBR1, TGFBR2, TGFBR3, THBS1, THBS2, TJP1, TLL2, TLR4, TMEM127, TMEM132D, TMPRSS2, TNFAIP3, TNN, TNPO1, TOP1, TOP2A, TP53, TP63, TP73, TRIM58, TRIO, TRRAP, TSC1, TSC2, TSHR, TSHZ3, TUBA3C, TYMS, TYR, U2AF1, UBR5, UGT1A1, USP6, USP8, VEGFA, VHL, VIM, WASF3, WDTC1, WIPF1, WNT5A, WSCD2, WT1, WWP1, XPC, XPO1, XRCC1, XRCC2, XRCC3, ZBTB16, ZC3H11A, ZFHX3, ZFP36L1, ZFP36L2, ZIC3, ZMAT3, ZNF384, ZNF521, ZNF638, ZNF804B, ZNF814
Column: Table_6.xlsx-Sheet1-Unnamed_1
Caption: short indels, and 28 gene rearrangements for a mean of 4 alterations per tumor (**Supplementary Table 6**)  Click here for additional data file

Paper: PMC7186305
